Paper: PMC7198906
Gene lists read by software from the paper's tables and supplementary files (Rummagene). Names were converted to human gene symbols, whatever the organism studied; row order is not kept.

Column: fcell-08-00285.nxml--Leukocyte_subset
Caption: different levels in many leukocyte subsets, including neutrophils, monocytes, T cells and dendritic cells (**Table 1**)  Expression level of scaffold proteins in various leukocyte subsetsflot1flot2cav1CD9CD81CD63CD82CD37CD151
Genes (6): CD9 CD82 CD63 CD81 CD151 CD37
